Paper: PMC11756466
Gene lists read by software from the paper's tables and supplementary files (Rummagene). Names were converted to human gene symbols, whatever the organism studied; row order is not kept.

Column: 44164_2023_52_MOESM1_ESM.docx-0-Protein
Genes (15): ACE2, AQP5, CAV1, CFTR, CXCR4, FOXA2, NKX2-1, PDPN, SFTPB, SFTPC, SFTPD, SOX17, SOX2, SOX9, TMPRSS2

Column: 44164_2023_52_MOESM1_ESM.docx-1-Gene_Symbol
Genes (16): ACE2, AQP5, CAV1, CFTR, CXCR4, FOXA2, HPRT1, NKX2-1, PDPN, SFTPB, SFTPC, SFTPD, SOX17, SOX2, SOX9, TMPRSS2
